Paper: PMC8290224
Gene lists read by software from the paper's tables and supplementary files (Rummagene). Names were converted to human gene symbols, whatever the organism studied; row order is not kept.

Column: 5552623.f4.txt--Gene_symbol
Caption: Supplementary Table S4: differential expression of cell cycle-related genes  Click here for additional data file
Genes (851): ABHD4, ABTB1, ACACA, ACSL3, ACSL4, ACVR1, ACVR1B, ACVR2B, ACVRL1, ACYP1, ADAM17, ADAMTS1, ADAMTSL3, ADCY1, ADCY6, ADIPOR1, ADORA2A, ADORA2B, ADRB2, AFF1, AGER, AGFG1, AGGF1, AHI1, AHNAK, AIFM2, AKAP5, AKAP9, AKIRIN2, ALPK1, AMD1, AMDHD2, AMPH, ANGPT2, ANK3, ANKRA2, ANKRD28, ANKRD9, ANLN, ANP32E, ANTXR2, ANXA3, AP1G1, AP1S1, AP1S2, AP2B1, AP3M2, APBB3, APEX1, APOBEC3F, APP, APPBP2, ARHGAP19, ARHGAP20, ARHGEF10, ARID3B, ARL6IP1, ARPC5L, ATP1B1, ATP2A2, ATP6V0E2, AVIL, AXL, B2M, BAG3, BAIAP2, BAMBI, BANP, BARD1, BBC3, BBS4, BBX, BCAR3, BCAT1, BCL11A, BCL11B, BCL2, BCL6, BCORL1, BFAR, BIRC3, BLM, BMP7, BPGM, BRCA1, BRCA2, BRD2, BRI3BP, BRSK1, BRSK2, BTBD10, BTBD3, BTBD7, BTN2A1, BTN2A2, BTRC, C19orf25, C1GALT1, CA2, CABYR, CALD1, CALU, CAMK4, CAPN1, CARD9, CASP2, CASP6, CASP8AP2, CBFB, CBLB, CCIN, CCND1, CCND3, CCNK, CCT4, CD200, CDC25B, CDC40, CDC7, CDCA7L, CDH10, CDK2, CDK3, CDK4, CDK5, CDK6, CDK7, CDKL2, CDKN1A, CDKN2A, CDKN2D, CDKN3, CDO1, CENPE, CENPF, CEP164, CEP250, CEP290, CEP68, CEP70, CFLAR, CHDH, CHMP1B, CHRM1, CHRM2, CHRNA10, CHST6, CHST7, CIT, CLEC2B, CLEC4A, CLK1, CLN8, CLSPN, CLTC, CMTM3, CNBP, CNNM3, CNR2, COL27A1, COL4A1, COL4A4, COX7B, CPM, CPNE8, CREB5, CROT, CSF1R, CSF3R, CSNK1E, CSPG4, CSRNP2, CTDSP1, CTDSP2, CTDSPL, CTNNA1, CTNNBIP1, CTNND1, CTRL, CTSZ, CUL5, CX3CR1, CXADR, CXCR4, CYP26B1, CYP2R1, CYP2U1, CYTH2, DAAM1, DCLRE1B, DCLRE1C, DDX10, DDX52, DGAT2, DGCR8, DIS3L2, DISC1, DLX4, DNAJA4, DNAJB6, DNAJC3, DNER, DNM3, DOCK7, DOK6, DPF3, DSP, DTNA, DTX3L, DUSP1, DUSP10, DUSP6, DUT, DZIP3, EDA, EFNA1, EGFR, EHD1, EHMT2, EIF3F, EIF3J, EIF3L, EIF4E, EIF5, ELAVL2, EMILIN2, ENC1, ENPP4, ENPP5, ENSA, EPB41L4B, EPB41L5, EPC1, EPHA2, EPHA3, EPHA4, EPHB2, EPHB3, ERBB2, ERBB3, ERBB4, ERLIN2, ERN1, ETS2, EVI2A, EVI5, EXOC8, EZR, FAIM2, FANCE, FBXO4, FBXO5, FGF12, FGF13, FGF5, FGF9, FGFBP3, FGFR1, FGFR2, FGFR3, FGFRL1, FH, FHL1, FIGNL1, FIP1L1, FLT1, FN3KRP, FNBP4, FNDC5, FOSL2, FRAT2, FTCD, FZD1, FZD8, GAB1, GABPB2, GABRG1, GABRG2, GALM, GAS2L3, GDAP1, GEM, GEN1, GFRA2, GIT2, GJC2, GLI3, GLIPR2, GLP2R, GLRB, GLS, GOLGA4, GOT1, GPAM, GPD2, GPR155, GPR19, GPR3, GPR39, GRIA1, GRIA2, GRIA3, GRIK1, GRIK2, GRIK3, GRIN1, GRIN2A, GRIN2B, GRM8, GRPEL2, GSC, GTF2E1, GTF2E2, GTSE1, H2AC14, H2BC21, H2BC5, H4C4, H4C5, HAPSTR1, HBEGF, HECTD1, HEG1, HELLS, HEY1, HHAT, HIPK3, HLA-DQB2, HMGB2, HMGCR, HNRNPA0, HNRNPH3, HOXA3, HOXA7, HOXB13, HP1BP3, HSF2, HSPA1A, HSPA2, HSPA4, HSPA8, HSPB8, HSPH1, HTR6, HTT, HYAL1, ID2, ID4, IDH1, IFITM1, IGF2BP2, IGF2R, IGSF3, IKZF2, IL15, IL17D, IL1R1, IL4R, IL6R, ING5, INO80, INS, IP6K2, IRF1, IRF2BP2, IRX3, ITGAX, ITGB8, IVNS1ABP, JAK1, JMJD6, JUND, KANK2, KAT2B, KCNA1, KCNC1, KCNG3, KCNH5, KCNJ2, KHDRBS1, KIF13B, KIF16B, KIF21A, KIF26A, KIF3C, KIF5B, KIFAP3, KIN, KIRREL2, KLF11, KLF2, KLF6, KLF7, KLHL24, KLHL7, KLKB1, KNTC1, KPNB1, LACTB2, LAMA5, LAMC1, LARP7, LATS1, LATS2, LBR, LCA5, LCMT1, LCMT2, LDLR, LGALS8, LHX6, LIFR, LIMK2, LINGO1, LIPE, LIPH, LMO4, LMO7, LNX1, LRIG3, LRP10, LRP6, LRRC20, LRRFIP1, LSM14A, M6PR, MAF, MAGED1, MAGED2, MAGEE1, MAGEH1, MAML1, MAMLD1, MAP1B, MAP3K5, MAPK10, MAT2A, MBNL2, MCM3, MCM5, MCM6, MCM7, MCM8, MCM9, MECP2, MEF2C, MEPCE, MERTK, MET, MEX3B, MKNK2, MOAP1, MOSPD2, MPP1, MPV17, MRC2, MRPS23, MSH2, MTHFD2, MTMR4, MTMR6, MTRF1L, MYH11, MYO10, MYO6, NACC2, NAE1, NAP1L5, NAPEPLD, NAV2, NAV3, NCOA7, NDE1, NDRG4, NDUFA10, NDUFC2, NEDD4L, NEDD8, NEK2, NEK4, NET1, NETO1, NFIA, NFIB, NFKB1, NHERF1, NIF3L1, NINJ1, NKX2-2, NLGN4X, NLRX1, NOTCH2, NOTCH4, NPFF, NPTXR, NR3C2, NR4A2, NRF1, NRGN, NRN1, NSFL1C, NSMCE2, NTRK1, NTRK2, NTRK3, NUFIP2, NUMB, NUP37, NUP50, NUP98, NUSAP1, OAZ3, OCA2, OLIG1, OPA1, OSBPL10, OSBPL6, OSMR, OTX1, OVOL2, OXR1, PAIP1, PANK2, PAQR4, PAQR8, PARD6G, PARP14, PARP9, PBX1, PBXIP1, PCBP2, PCDH8, PCDH9, PCSK4, PDE5A, PDGFRA, PELI2, PEX13, PEX6, PGBD5, PGM3, PGPEP1, PGRMC1, PHACTR3, PHF2, PHF21A, PHF6, PHKG1, PIF1, PIK3C2B, PIN1, PITPNB, PKIA, PKNOX1, PLA1A, PLCB1, PLCL2, PLK2, PLK4, PLSCR4, PML, PNKD, PNMA3, PNPT1, POLA1, POLE2, PPARA, PPIE, PPM1D, PPM1F, PPME1, PPP1CB, PPP1CC, PPP1R16B, PPP2R2A, PPP2R5D, PPP3CA, PPP3CB, PPP4R4, PPP6C, PRC1, PRDM10, PREX1, PRICKLE2, PRKAA1, PRKAA2, PRKACA, PRKCB, PRKCE, PRKD1, PRKDC, PRMT2, PROCA1, PRPF18, PRPS2, PRSS16, PSEN1, PSIP1, PSMA1, PSMA3, PSMA4, PSMA5, PSMA7, PSMB1, PSMB10, PSMB2, PSMB4, PSMB5, PSMB6, PSMB8, PSMB9, PSMC3IP, PSMD14, PSMD7, PTGR3, PTPN13, PTPN6, PTPRA, PTPRE, PTTG1, PTTG1IP, RAB1A, RAB27A, RAB31, RAB39B, RAB9B, RABGEF1, RAD23B, RAD51, RALBP1, RARB, RASEF, RASSF1, RBBP8, RBM12, RBM17, RBM6, RBMS3, RCBTB1, RCOR1, REC8, REEP5, RERG, RFC4, RFXAP, RGS12, RIN2, RIPK1, RND2, RNF103, RNF114, RNF144A, RNF144B, RNF4, RNF41, RORA, RPA3, RPIA, RPS6KA5, RPS6KB1, RRM2, RSPH3, RTKN2, RTN4R, RUVBL1, RWDD2A, RXRA, SAC3D1, SACK1C, SACS, SATB1, SAXO6, SCN5A, SDCBP, SEC14L1, SEL1L, SENP6, SERBP1, SERTAD3, SESN2, SESN3, SF1, SH3BP2, SHMT1, SIGLEC6, SIX4, SLBP, SLC1A1, SLC1A3, SLC22A23, SLC25A16, SLC25A24, SLC25A29, SLC25A40, SLC2A4RG, SLC38A2, SLC39A8, SLC45A3, SLC4A11, SLC7A2, SLCO4A1, SMAD6, SMARCC2, SMTN, SNAP23, SNAP29, SNAPC1, SNCG, SNRPN, SNX10, SNX21, SNX22, SORL1, SORT1, SOX2, SP1, SP3, SPAG1, SPAG16, SPAG9, SPC25, SPIN3, SPP2, SQLE, SRCAP, SRPK3, SRRM2, SSBP2, STARD8, STK17B, STON1, STX6, STXBP2, SUDS3, SUPT7L, SYNCRIP, SYNE1, SYNE2, SYNJ2, SYT9, SYTL4, TACC1, TAF4, TAF7, TAMALIN, TAOK1, TBC1D22A, TBL2, TCEAL7, TCF3, TCIRG1, TES, TGFA, TGFB3, TGFBR1, TGFBR2, THBS2, THOC2, TIGD5, TIMM23, TJP1, TLR2, TLR4, TNFRSF1A, TNFRSF1B, TNFRSF21, TOB2, TOMM20, TOP1, TP53INP1, TPBG, TPPP, TPX2, TRABD, TRAF1, TRAK2, TRIM2, TRIM36, TRIM56, TRIM59, TSC1, TSC22D3, TSEN54, TSPAN5, TTYH2, TUBA1B, TUBA1C, TXNRD1, U2AF2, UAP1, UBE2D3, UBE2G1, UBE2N, UBE3A, UBQLN1, UBQLN2, UBR5, UBR7, UBXN8, UGT8, UHRF1, UNC119, UNC5B, UNG, USP44, USP47, USPL1, VIPR1, VPS29, VPS37D, VRK1, WASL, WDHD1, WDR26, WDR45, WDR77, WFS1, WIPF1, WSB1, WWOX, WWTR1, YEATS4, YIPF5, YPEL4, YTHDF2, YWHAE, YWHAZ, ZBTB11, ZBTB7A, ZC3HAV1, ZDHHC23, ZFPM2, ZHX2, ZHX3, ZNF107, ZNF165, ZNF214, ZNF22, ZNF226, ZNF26, ZNF33A, ZNF395, ZNF467, ZNF480, ZNF514, ZNF580, ZNF589, ZNF621, ZNF711, ZNF8, ZRANB2

Column: 5552623.f3.txt--Gene_symbol
Caption: Supplementary Table S3: list of trophic factor receptors  Click here for additional data file
Genes (161): ACKR5, ACVR1B, ACVR1C, ACVR2B, ACVRL1, ADGRG6, ADIPOR1, ADORA2A, ADRA2A, ADRB1, ADRB2, AGER, AGTR1, AGTR2, ALK, AMFR, AR, AXL, CASR, CCR2, CCR3, CCR5, CHRM1, CHRM2, CHRNA7, CHRNB2, CNR1, CNR2, CNTFR, CR1, CRIPTO, CSF1R, CSF3R, CX3CR1, CXCR2, CXCR3, CXCR4, DNER, DRD1, DRD2, DRD3, EGFR, EPHA2, EPHA3, EPHA4, EPHA7, EPHB1, EPHB2, EPHB3, ERBB2, ERBB3, ERBB4, FFAR1, FGFR1, FGFR2, FGFR3, FGFR4, FLT1, FLT4, FPR1, FRS2, GABRB1, GABRG1, GABRG2, GCGR, GFRA1, GFRA2, GFRA3, GFRA4, GHSR, GIPR, GLP1R, GLP2R, GPBAR1, GPER1, GPR19, GPR3, GPR32, GPR39, GPRC5A, GRIA1, GRIA2, GRIA3, GRIK1, GRIK2, GRIK3, GRIK4, GRIN1, GRIN2A, GRIN2B, GRK5, GRM2, GRM5, HRH2, HTR1A, HTR1D, HTR2A, HTR2B, HTR6, IARS1, IGF1R, IGF2R, IL1R1, IL1R2, IL4R, IL6R, INSR, IRS1, IRS2, KDR, LDLR, LIFR, LRP1, LRP6, LRP8, M6PR, MAGED1, MET, NGFR, NPTXR, NR4A2, NTRK1, NTRK2, NTRK3, OSMR, PDGFRB, PGRMC1, PPARA, PPARG, PPARGC1A, PTGER3, PTPRA, PTPRZ1, RARA, RARB, RARG, RIPK2, RXRA, RXRG, SIGMAR1, SORL1, SORT1, STRA6, TFRC, TGFB1, TGFBR1, TGFBR2, TLR2, TLR4, TLR7, TLR8, TNFRSF1A, TNFRSF1B, TNFRSF21, TRAF6, TRPC6, TYRO3, UNC5A, UNC5B, UNC5C, UNC5D

Column: 5552623.f2.txt--Gene_symbol
Caption: Supplementary Table S2: list of cell cycle genes  Click here for additional data file
Genes (1582): AADAC, ABCB1, ABCG4, ABHD4, ABTB1, ACACA, ACOT13, ACSL3, ACSL4, ACVR1, ACYP1, ADAM17, ADAMTS1, ADAMTS3, ADAMTSL3, ADAT1, ADCK2, ADCY1, ADCY6, ADGRB1, ADGRB3, ADGRE5, ADGRG6, ADIRF, ADORA2B, AFF1, AFG2B, AGFG1, AGGF1, AHI1, AHNAK, AIFM2, AIMP1, AKAP5, AKAP9, AKIRIN2, ALG10, ALPK1, AMD1, AMDHD2, AMIGO2, AMOTL1, AMPH, AMY2B, ANGPT2, ANK3, ANKEF1, ANKRA2, ANKRD26, ANKRD28, ANKRD49, ANKRD9, ANLN, ANO8, ANP32E, ANTXR2, ANXA1, ANXA3, AP1G1, AP1S1, AP1S2, AP2A2, AP2B1, AP3M2, APBB3, APC2, APEX1, APOBEC3C, APOBEC3F, APOL6, APP, APPBP2, AREG, ARHGAP11A, ARHGAP19, ARHGAP20, ARHGAP25, ARHGEF10, ARHGEF19, ARHGEF39, ARID3B, ARIH2, ARL5B, ARL6IP1, ARL6IP6, ARL8B, ARMC7, ARMC8, ARPC5L, ARPP19, ARRDC3, ASB13, ASB14, ASB7, ASCC3, ASH1L, ASIC1, ASPH, ASPM, ASTE1, ATAD2, ATAT1, ATF3, ATF5, ATF7IP2, ATG2B, ATG3, ATG7, ATL2, ATM, ATP1B1, ATP2A2, ATP6V0E2, AURKA, AURKB, AURKC, AVIL, AZI2, AZIN2, B2M, B3GALT6, BAALC, BAG3, BAIAP2, BAMBI, BANP, BARD1, BBC3, BBS4, BBX, BCAR3, BCAT1, BCL11A, BCL11B, BCL2, BCL2L11, BCL6, BCL7A, BCORL1, BDKRB1, BEX4, BFAR, BHLHE41, BIN1, BIRC3, BIRC5, BLM, BMF, BMP7, BOD1L1, BPGM, BRCA1, BRCA2, BRD2, BRD3, BRD4, BRD8, BRI3BP, BRIP1, BRSK1, BRSK2, BTBD10, BTBD3, BTBD7, BTG3, BTN2A1, BTN2A2, BTN3A3, BTRC, BUB1, BUB1B, BUB3, C19orf25, C1GALT1, C1QTNF2, C2CD4C, C6orf62, CA2, CABYR, CACNA1C, CALD1, CALM2, CALU, CAMK2A, CAMK4, CAPN1, CAPN14, CAPS2, CARD14, CARD9, CASP2, CASP6, CASP8AP2, CBFB, CBLB, CCAR2, CCIN, CCNA2, CCNB1, CCNB2, CCND3, CCNE1, CCNE2, CCNF, CCNK, CCR7, CCT4, CD200, CD247, CDC20, CDC25A, CDC25B, CDC25C, CDC27, CDC34, CDC40, CDC42EP2, CDC45, CDC6, CDC7, CDCA2, CDCA3, CDCA7L, CDCA8, CDH10, CDH18, CDH24, CDK1, CDK14, CDK2, CDK3, CDK4, CDK6, CDK7, CDKL2, CDKN1A, CDKN1C, CDKN2C, CDKN2D, CDKN3, CDO1, CDR2, CDT1, CDV3, CDYL, CEACAM1, CEBPA, CELSR1, CENPA, CENPE, CENPF, CENPI, CENPQ, CENPU, CEP164, CEP250, CEP290, CEP295, CEP55, CEP68, CEP70, CFAP45, CFLAR, CHAF1A, CHAF1B, CHD7, CHD9, CHDH, CHEK1, CHEK2, CHIC2, CHKA, CHMP1B, CHMP7, CHRNA10, CHST6, CHST7, CISH, CIT, CKAP2, CKS1B, CKS2, CLCN2, CLDN12, CLDN9, CLEC2B, CLEC4A, CLEC4D, CLK1, CLK4, CLMP, CLN8, CLPX, CLSPN, CLTC, CMTM3, CNBP, CNNM3, CNOT4, CNTRL, CNTROB, COA6, COG5, COL27A1, COL4A1, COL4A4, COQ7, COX7B, CPA3, CPM, CPNE8, CRACD, CREB5, CREBL2, CRIP2, CRLF3, CROT, CSAD, CSNK1D, CSNK1E, CSPG4, CSRNP2, CSTF1, CSTF2T, CTDNEP1, CTDSP1, CTDSP2, CTDSPL, CTNNA1, CTNNB1, CTNNBIP1, CTNND1, CTRL, CTSK, CTSZ, CTTNBP2, CUL5, CXADR, CXCL8, CXXC4, CYP1A1, CYP26B1, CYP2R1, CYP2U1, CYTH2, DAAM1, DAPK3, DBF4, DBF4B, DCBLD2, DCLRE1B, DCLRE1C, DCP2, DDAH1, DDHD1, DDIT3, DDX10, DDX11, DDX17, DDX39B, DDX3X, DDX52, DEFB103A, DEPDC1, DEPDC1B, DGAT2, DGCR8, DHFR, DHX32, DIDO1, DIS3L2, DISC1, DLG1, DLGAP1, DLGAP4, DLGAP5, DLX4, DMRTA1, DNAJA1, DNAJA4, DNAJB1, DNAJB4, DNAJB6, DNAJC3, DNM2, DNM3, DOCK11, DOCK7, DOK6, DONSON, DPF3, DRAP1, DSCC1, DSN1, DSP, DTNA, DTX3L, DUSP1, DUSP10, DUSP6, DUT, DYNLL1, DYRK2, DZIP3, E2F1, E2F2, E2F5, E2F7, EAF2, ECT2, EDA, EFCAB14, EFNA1, EFNA3, EHD1, EHMT2, EIF3F, EIF3J, EIF3L, EIF4E, EIF5, ELAVL2, EMILIN2, ENC1, ENPP4, ENPP5, ENSA, EPB41L4B, EPB41L5, EPC1, ERC1, ERCC6L2, ERLIN2, ERN1, ERRFI1, ESPL1, ETS2, EVI2A, EVI5, EXO1, EXOC8, EXPH5, EYA3, EZH2, EZR, F11R, F2RL2, FAIM2, FAM110A, FAM117B, FAM120C, FAM171B, FAM20C, FAM3C, FAM89B, FAM8A1, FANCE, FANCL, FANK1, FAR1, FAXC, FBXO22, FBXO32, FBXO4, FBXO5, FCN1, FDFT1, FGF12, FGF13, FGF20, FGF21, FGF5, FGF9, FGFBP3, FGFRL1, FH, FHL1, FIGNL1, FIP1L1, FN3KRP, FNBP4, FNDC5, FOSL2, FOXD4, FRAT2, FST, FTCD, FZD1, FZD7, FZD8, FZR1, G2E3, GAB1, GABPB2, GABRQ, GADD45A, GALM, GALNT10, GALNT13, GAMT, GAS2L3, GATA4, GCLC, GDAP1, GEM, GEN1, GFOD1, GGA1, GHR, GIGYF1, GIT2, GJC2, GK, GLCCI1, GLDN, GLI3, GLIPR2, GLRB, GLS, GMIP, GNAI1, GNE, GNPNAT1, GOLGA4, GOLPH3, GOLPH3L, GOT1, GPAM, GPANK1, GPD2, GPR155, GPRASP2, GPSM2, GREB1, GRM8, GRPEL2, GSC, GSE1, GSTT2, GTF2E1, GTF2E2, GTPBP2, GTSE1, GUCA1B, GUCY1A2, H1-1, H1-4, H2AC12, H2AC14, H2AC17, H2AC20, H2AC21, H2AC25, H2AC7, H2AX, H2BC21, H2BC5, H3C2, H4C13, H4C2, H4C3, H4C4, H4C5, HAPSTR1, HAUS6, HBEGF, HCN3, HDAC8, HECA, HECTD1, HECW2, HEG1, HELLS, HEMK1, HEY1, HHAT, HIPK3, HLA-DQB2, HLCS, HMGA2, HMGB2, HMGB3, HMGCR, HMMR, HNRNPA0, HNRNPDL, HNRNPF, HNRNPH3, HOXA10, HOXA3, HOXA4, HOXA5, HOXA7, HOXB13, HOXB8, HOXB9, HOXC13, HOXD8, HOXD9, HP1BP3, HPS4, HSF2, HSPA1A, HSPA1L, HSPA2, HSPA4, HSPA5, HSPA6, HSPA8, HSPB8, HSPD1, HSPH1, HTN1, HTT, HUS1B, HYAL1, ICA1, ICMT, ID2, ID4, IDH1, IER5, IFITM1, IGF1R, IGF2BP2, IGSF3, IGSF9, IKZF2, IL10, IL15, IL17D, IL23A, IL24, IL4, IL7, INCENP, ING5, INO80, INS, INSR, IP6K2, IRF1, IRF2BP2, IRX3, IRX4, IRX5, ITGAX, ITGB8, ITK, IVNS1ABP, JAK1, JMJD6, JMY, JPH3, JUNB, JUND, KANK2, KAT2B, KAT6B, KATNA1, KCNA1, KCNA5, KCNA6, KCNC1, KCNC3, KCNE5, KCNG3, KCNH5, KCNJ14, KCNJ2, KCTD8, KCTD9, KDM5B, KDM8, KHDRBS1, KIAA0408, KIAA0586, KIF11, KIF13B, KIF16B, KIF18A, KIF20A, KIF20B, KIF21A, KIF22, KIF23, KIF26A, KIF2C, KIF3C, KIF4A, KIF5B, KIFAP3, KIN, KIRREL2, KLF11, KLF13, KLF2, KLF5, KLF6, KLF7, KLF9, KLHL18, KLHL22, KLHL24, KLHL7, KLKB1, KMT2D, KNSTRN, KNTC1, KPNA2, KPNA4, KPNB1, KRTAP19-1, KRTAP4-7, L3MBTL1, LACTB2, LAG3, LAMA5, LAMC1, LARP7, LATS1, LATS2, LBR, LCA5, LCMT1, LCMT2, LCN1, LGALS8, LHX6, LIMK2, LIN9, LINGO1, LIPE, LIPH, LMO2, LMO4, LMO7, LNX1, LRIG3, LRP10, LRRC20, LRRFIP1, LSM14A, LTV1, LUC7L3, LYN, LYPD2, LZTS1, LZTS3, MAF, MAFG, MAFK, MAGED2, MAGEE1, MAGEH1, MAGEL2, MAML1, MAMLD1, MAN1A1, MAN1A2, MAN2C1, MANEA, MANF, MAP1B, MAP3K5, MAPK11, MAPKBP1, MAPRE2, MARK1, MASTL, MAT2A, MATN1, MBNL2, MBOAT1, MCM10, MCM2, MCM3, MCM4, MCM5, MCM6, MCM7, MCM8, MCM9, MECOM, MECP2, MED12L, MEF2C, MEIS1, MEIS2, MELK, MEPCE, MERTK, MESP1, METTL4, MEX3B, MEX3D, MFAP3, MGAT5, MIB1, MICU3, MIEF2, MIS18BP1, MKI67, MKNK2, MLLT10, MLYCD, MMS22L, MNDA, MNS1, MNT, MOAP1, MOB1B, MOSPD2, MPP1, MPV17, MRAS, MRC2, MRPS23, MSH2, MSH6, MSMO1, MSX1, MTCL2, MTCP1, MTFR2, MTHFD2, MTM1, MTMR4, MTMR6, MTR, MTRF1L, MXD4, MYB, MYH11, MYH3, MYLK2, MYO10, MYO19, MYO1E, MYO6, NAA10, NAA15, NAA50, NABP2, NACC2, NANOG, NAP1L5, NAPEPLD, NAPG, NAV1, NAV2, NAV3, NCOA2, NCOA3, NCOA7, NDC80, NDE1, NDRG4, NDUFA10, NDUFC2, NECAB3, NEDD4L, NEIL2, NEK2, NEK3, NEK4, NET1, NETO1, NFIA, NFIB, NFKB1, NFYB, NHERF1, NIF3L1, NINJ1, NKX2-1, NKX2-2, NLGN4X, NLRX1, NME6, NMRK1, NOP16, NOTCH2, NOTCH4, NOX5, NOXA1, NPAT, NPFF, NPM1, NR0B1, NR1D2, NR3C2, NRF1, NRGN, NRN1, NRTN, NSFL1C, NSMCE2, NUDT4, NUF2, NUFIP2, NUMB, NUP35, NUP37, NUP50, NUP98, NUS1, NUSAP1, OAZ3, OCA2, ODAD2, OGT, OIP5, OLIG1, OPA1, OR4N4, ORC1, ORM2, OSBPL10, OSBPL6, OTUD1, OTUD6B, OTX1, OVOL2, OXGR1, OXR1, P2RY2, P4HA2, PADI1, PAEP, PAFAH1B1, PAGE4, PAIP1, PALMD, PANK2, PAQR4, PAQR8, PARD6G, PARP14, PARP8, PARP9, PASK, PBX1, PBXIP1, PCBP2, PCDH8, PCDH9, PCDHB12, PCNA, PCSK4, PDE5A, PDGFA, PDGFRA, PEG3, PELI2, PER1, PEX13, PEX6, PGBD5, PGM3, PGPEP1, PHACTR3, PHF2, PHF21A, PHF6, PHF8, PHKA1, PHKG1, PHLDA1, PHLDB2, PIAS1, PIERCE1, PIF1, PIK3C2B, PIM2, PIM3, PITPNB, PITPNC1, PKD1, PKD2, PKIA, PKMYT1, PKNOX1, PLA1A, PLA2G12A, PLAG1, PLAGL1, PLAU, PLCB1, PLCL2, PLCXD1, PLD1, PLEKHA1, PLEKHA5, PLEKHF1, PLEKHG3, PLK1, PLK2, PLK3, PLK4, PLSCR4, PMAIP1, PML, PNKD, PNMA3, PNPLA8, PNPT1, PNRC2, POLA1, POLD3, POLE, POLE2, POLE3, POLE4, POLG2, POLR1F, POTED, POTEG, PPARGC1B, PPAT, PPFIA4, PPIE, PPM1D, PPM1F, PPME1, PPP1CB, PPP1CC, PPP1R16B, PPP1R3E, PPP1R9B, PPP2R2A, PPP2R5C, PPP2R5D, PPP2R5E, PPP3CA, PPP3CB, PPP3CC, PPP4R4, PPP6C, PPP6R3, PRADC1, PRAF2, PRC1, PRDM10, PREX1, PRICKLE2, PRIM1, PRIM2, PRKAA1, PRKAA2, PRKACA, PRKCB, PRKCE, PRKD1, PRKDC, PRMT2, PROCA1, PROX1, PRPF18, PRPS2, PRRX2, PRSS16, PRSS35, PSAP, PSCA, PSD3, PSG2, PSIP1, PSMA1, PSMA2, PSMA3, PSMA4, PSMA5, PSMA6, PSMA7, PSMA8, PSMB1, PSMB10, PSMB11, PSMB2, PSMB3, PSMB4, PSMB5, PSMB6, PSMB7, PSMB8, PSMB9, PSMC3IP, PSMD11, PSMD14, PSMD7, PTEN, PTGR3, PTGS2, PTHLH, PTK2, PTP4A1, PTPN12, PTPN13, PTPN18, PTPN2, PTPN6, PTPRE, PTPRR, PTTG1, PTTG1IP, PTTG2, PURA, PVALB, PXK, PYGO1, RAB11FIP1, RAB1A, RAB26, RAB27A, RAB31, RAB35, RAB39B, RAB3IL1, RAB4B, RAB8B, RAB9B, RABGEF1, RABIF, RABL3, RAC2, RACGAP1, RAD1, RAD21, RAD23B, RAD51, RAD54L, RALBP1, RAP2C, RAPGEF6, RASEF, RASSF1, RBBP8, RBM12, RBM14, RBM15, RBM17, RBM6, RBMS3, RBX1, RCBTB1, RCBTB2, RCOR1, REC8, REEP4, REEP5, REL, RERG, RFC1, RFC2, RFC4, RFWD3, RFX3, RFXAP, RGS12, RGS16, RGS17, RGS3, RHEB, RHOB, RHOBTB1, RIMS4, RIN2, RIPK1, RMI1, RND2, RNF103, RNF114, RNF144A, RNF144B, RNF152, RNF26, RNF4, RNF41, RNF8, RNPS1, ROR2, RORA, RORC, RPA3, RPIA, RPL28, RPS6KA5, RPS6KB1, RRAD, RRM2, RRS1, RSBN1, RSPH3, RSRP1, RTKN2, RTN4R, RTP4, RUNX1, RUVBL1, RWDD2A, SAC3D1, SACK1C, SACK1D, SACS, SAMD9, SAMD9L, SAP30BP, SAPCD2, SATB1, SAXO6, SCN5A, SDC1, SDCBP, SDHAF3, SEC14L1, SEC22A, SEC62, SEL1L, SENP2, SENP6, SERBP1, SERP1, SERPINH1, SERTAD3, SESN2, SESN3, SESTD1, SF1, SF3B1, SFPQ, SFRP4, SH3BP2, SHCBP1, SHMT1, SHOX2, SIGLEC6, SIX4, SKA2, SKA3, SLBP, SLC16A7, SLC1A1, SLC1A3, SLC1A5, SLC22A23, SLC25A16, SLC25A21, SLC25A24, SLC25A27, SLC25A29, SLC25A40, SLC25A5, SLC2A12, SLC2A4, SLC2A4RG, SLC35E3, SLC38A2, SLC39A8, SLC45A3, SLC4A11, SLC4A4, SLC4A7, SLC7A2, SLCO1B3, SLCO2A1, SLCO4A1, SMAD6, SMARCA2, SMARCB1, SMARCC2, SMC4, SMCO4, SMPD1, SMPD3, SMPDL3A, SMTN, SNAP23, SNAP29, SNAPC1, SNCG, SNRPN, SNX10, SNX21, SNX22, SOAT2, SON, SOX2, SP1, SP3, SP8, SPAG1, SPAG16, SPAG5, SPAG9, SPAST, SPATA19, SPATA9, SPC25, SPIN3, SPIRE2, SPON2, SPP2, SQLE, SRCAP, SRD5A2, SRPK3, SRRM2, SRSF1, SRSF2, SRSF5, SSBP2, ST6GAL1, ST6GALNAC2, STAM2, STAR, STARD8, STK17B, STK38L, STON1, STX6, STXBP2, SUDS3, SUN2, SUPT7L, SURF6, SUSD6, SYNCRIP, SYNE1, SYNE2, SYNJ2, SYT15, SYT9, SYTL4, TACC1, TACC3, TAF15, TAF1A, TAF1B, TAF4, TAF7, TAF8, TAMALIN, TAOK1, TAOK2, TAOK3, TBC1D22A, TBC1D5, TBC1D8, TBL1Y, TBL2, TCEAL7, TCF19, TCF3, TCFL5, TCIRG1, TDP1, TECPR2, TERT, TES, TGFA, TGFB3, THAP7, THAP8, THBS2, THOC2, THOC5, THUMPD2, TIFA, TIGD5, TIMM17B, TIMM23, TJP1, TLK2, TLR3, TLR6, TM4SF1, TMC8, TMEM138, TMEM167B, TMEM217, TMEM243, TMEM254, TMPO, TMTC1, TNFAIP1, TNFAIP2, TNFAIP8, TNFRSF25, TNKS, TNS2, TOB2, TOMM20, TONSL, TOP1, TOP2A, TOP3A, TOR3A, TP53INP1, TP53RK, TP53TG3, TP73, TPBG, TPPP, TPX2, TRABD, TRAF1, TRAF3, TRAF6, TRAK2, TREX1, TRIB1, TRIM2, TRIM36, TRIM40, TRIM43, TRIM45, TRIM52, TRIM56, TRIM59, TRIM68, TRIM71, TRMT10A, TROAP, TSC1, TSC22D3, TSEN54, TSLP, TSPAN5, TSPYL4, TTC16, TTC39B, TTK, TTN, TTPA, TTYH2, TUBA1B, TUBA1C, TUBB2B, TUBD1, TULP3, TULP4, TUT1, TXNRD1, TYMS, TYW1, U2AF2, U2SURP, UAP1, UBAP2L, UBE2C, UBE2D1, UBE2D3, UBE2G1, UBE2N, UBE2S, UBE3A, UBOX5, UBQLN1, UBQLN2, UBR5, UBR7, UBTF, UBXN8, UGT8, UHRF1, ULK1, UNC119, UNG, USP16, USP18, USP37, USP43, USP44, USP45, USP47, USP51, USP53, USPL1, UST, UTP3, VANGL1, VIPR1, VMP1, VPS29, VPS37D, VPS4A, VPS4B, VRK1, VSTM4, WASL, WDHD1, WDR1, WDR26, WDR3, WDR36, WDR45, WDR77, WEE1, WFDC12, WFS1, WIPF1, WSB1, WTAP, WWOX, WWTR1, XCL2, YEATS4, YIPF5, YPEL2, YPEL4, YTHDF2, YWHAE, YWHAZ, ZBED3, ZBTB11, ZBTB14, ZBTB21, ZBTB25, ZBTB7A, ZC2HC1A, ZC3HAV1, ZC4H2, ZDHHC14, ZDHHC23, ZFAT, ZFPM2, ZFTRAF1, ZFYVE1, ZHX2, ZHX3, ZIC3, ZMAT3, ZMYM1, ZMYM2, ZMYND19, ZNF106, ZNF107, ZNF134, ZNF135, ZNF165, ZNF182, ZNF202, ZNF207, ZNF214, ZNF22, ZNF226, ZNF24, ZNF26, ZNF264, ZNF267, ZNF324, ZNF33A, ZNF395, ZNF429, ZNF467, ZNF480, ZNF484, ZNF514, ZNF519, ZNF548, ZNF561, ZNF572, ZNF580, ZNF587, ZNF589, ZNF610, ZNF614, ZNF620, ZNF621, ZNF644, ZNF71, ZNF711, ZNF75D, ZNF8, ZNRF2, ZRANB2, ZRANB3, ZRSR2, ZSCAN16, ZSCAN32, ZSCAN5A

Column: 5552623.f5.txt--Gene_symbol
Caption: Supplementary Table S5: PCC between cell cycle genes and trophic receptors. PCC: Pearson correlation coefficient  Click here for additional data file
Genes (77): ACVR1B, ACVR2B, ACVRL1, ADIPOR1, ADORA2A, ADRB2, AGER, AXL, CHRM1, CHRM2, CNR2, CSF1R, CSF3R, CX3CR1, CXCR4, DNER, EGFR, EPHA2, EPHA3, EPHA4, EPHB2, EPHB3, ERBB2, ERBB3, ERBB4, FGFR1, FGFR2, FGFR3, FLT1, GABRG1, GABRG2, GFRA2, GLP2R, GPR19, GPR3, GPR39, GRIA1, GRIA2, GRIA3, GRIK1, GRIK2, GRIK3, GRIN1, GRIN2A, GRIN2B, HTR6, IGF2R, IL1R1, IL4R, IL6R, LDLR, LIFR, LRP6, M6PR, MAGED1, MET, NPTXR, NR4A2, NTRK1, NTRK2, NTRK3, OSMR, PGRMC1, PPARA, PTPRA, RARB, RXRA, SORL1, SORT1, TGFBR1, TGFBR2, TLR2, TLR4, TNFRSF1A, TNFRSF1B, TNFRSF21, UNC5B

Column: OMCL2021-5552623.nxml--Receptor
Caption: trophic receptors, the expression of which had the strongest correlation with cell cycle genes (**Table 3**)  PCC and GS of signature trophic receptorsGABRG2PGRMC1EPHA4MAGED1GRIA2CHRM1TNFRSF1BGRIN2ATNFRSF1ARXRA
Genes (10): CHRM1, EPHA4, GABRG2, GRIA2, GRIN2A, MAGED1, PGRMC1, RXRA, TNFRSF1A, TNFRSF1B
